Paper: PMC11846197 (part 3 of 3)
Source: Rummagene, which extracts columns of genes from supplementary tables. Genes are given as human symbols even where the study used another organism, and not in the table's order.

Column: 12864_2025_11364_MOESM1_ESM.xlsx-Table_S3-Unnamed_47
Genes (33): ADRA2B, ANAPC5, AP3D1, ARAF, ARPIN, ATP6V0C, CD81, FYN, GABARAPL2, GINS4, KCTD19, KIT, KRT25, LCMT1, MYO10, NDUFAF6, PAK1, PCDH18, PDCL, PDGFA, PHPT1, PLCG1, PRKCB, PRKN, PSMG2, RAC1, RAC2, SEC23A, SNCA, SPDL1, SPICE1, UBE2S, URGCP

Column: 12864_2025_11364_MOESM1_ESM.xlsx-Table_S3-Unnamed_48
Genes (32): APC2, APP, ARHGEF18, COX19, CSNK1D, CSNK2A2, E2F4, EHD1, ENTR1, EVC2, F2, FBXO8, GABRA4, GPR37L1, GTPBP8, IFT20, KDM8, MAPT, MAX, PIK3R1, PLCB4, PPIF, PRKACA, PSMD11, PSMD9, RAC1, RDX, TCAP, TMEM216, TMEM231, UNC119, VAPA

Column: 12864_2025_11364_MOESM1_ESM.xlsx-Table_S3-Unnamed_49
Genes (33): ANKRD54, APOA1, ARHGAP4, ARPIN, BIRC5, CCNA2, CDC27, CHCHD3, CIMAP3, COG7, COX15, CSNK1D, DNAJC2, DSC1, EDA, EMP2, IL7, KDM8, MAPT, MGST1, PAK1, PDXP, PRKACA, RAC1, S100A10, SEC61A2, SLC39A1, SPSB1, UBE2S, VDAC2, VIL1, WASL, ZFYVE27

Column: 12864_2025_11364_MOESM1_ESM.xlsx-Table_S3-Unnamed_50
Genes (31): AP1M2, APOA1, BCL2L11, CDC25A, CDK7, CIB1, CLU, CSNK1D, DSC2, EIF3G, FKBP4, IGF1R, KCTD5, NCK1, ODAD3, ORC2, PAK1, PSMG2, RAB15, RAC2, RAD51, RGS2, SAR1A, SCN1B, SLC35B4, SS18L1, STK40, TBCA, VPS29, VWF, WASL

Column: 12864_2025_11364_MOESM1_ESM.xlsx-Table_S3-Unnamed_51
Genes (32): ABCC2, ARFIP2, CDK13, CEP76, CIB1, COG4, DCTN6, DET1, DMRT1, F7, GABARAPL2, IL5, KIF2B, LIF, MAP1LC3A, MAPK1, MEF2C, MYDGF, MYO1D, NAPB, NDUFS4, NIF3L1, PAX6, PPP3CA, PTTG1, RDX, SRR, TBC1D7, TCAP, TMEM106B, TMEM216, VAMP4

Column: 12864_2025_11364_MOESM1_ESM.xlsx-Table_S3-Unnamed_52
Genes (32): ARPIN, BIRC5, CAPN3, CCND2, CFL1, CHUK, CIB1, CSE1L, CSNK1D, CYBA, DRC1, EDA, FKBP6, FOXP1, GAPDHS, HEXIM1, KIAA1671, LMO4, LUC7L3, MAPK8, MCMBP, MSH2, MYL12B, PEX5, PSMB7, PSMD9, RAC1, SCIN, SCO2, SCP2, SLC6A9, VDR

Column: 12864_2025_11364_MOESM1_ESM.xlsx-Table_S3-Unnamed_53
Genes (30): APOA1, ARHGEF12, ATP6V0D1, ATP9B, AZI2, CAPN3, CAPS, CDC25A, CDK5R1, CEP120, CEP41, EPHB2, ETV1, GNAT1, HEXIM2, JAKMIP1, MAP1LC3A, NAPB, NUP133, P2RX4, PAK1, PEX5, PRKCB, RAD51, RAPGEF2, SNAP25, SNX3, UBE2S, UBE3B, YWHAG

Column: 12864_2025_11364_MOESM1_ESM.xlsx-Table_S3-Unnamed_54
Genes (31): AAK1, ATG3, BIRC5, CBLB, CCNG1, CIB1, CLSTN3, CSRP3, DHFR, DTNBP1, EHD1, EMP2, HAUS1, IFT20, KCNB2, KCTD5, KIF2B, MIS18A, PAK3, PEX5, PICK1, PRKACA, PRKAR2B, PRKCB, RDX, RER1, SLC39A12, SNW1, SRR, VPS29, VWF

Column: 12864_2025_11364_MOESM1_ESM.xlsx-Table_S3-Unnamed_55
Genes (28): ABCC6, ALYREF, ARF4, ATL1, ATP6V0D1, BCCIP, CALM1, CAV1, CCNA2, CEP120, CFL1, CFL2, CRTC2, CYBA, DPP6, FEM1A, FGF4, GNB1, HCK, LOXL2, MEF2A, NANOG, PICK1, PLCB1, PRKD1, PSMA4, SS18L1, TBCD

Column: 12864_2025_11364_MOESM1_ESM.xlsx-Table_S3-Unnamed_56
Genes (28): ADCY8, APP, ATP6V0D1, CDC42EP2, CEP120, DUSP26, EYA2, FOXP1, GINS4, GRB7, ITGB1BP1, LALBA, MAP1LC3A, MCM3, MCMBP, MEF2A, PCID2, PDCL, PSMB10, RAC1, RHNO1, SLC39A8, SLU7, SNW1, SPDL1, TDRD3, VAMP4, VPS33B

Column: 12864_2025_11364_MOESM1_ESM.xlsx-Table_S3-Unnamed_57
Genes (28): AK1, ARPC3, ASZ1, BAD, DAG1, DPYSL2, DTNBP1, EIF4G3, EYA2, FKBP4, HEPACAM, IST1, MCIDAS, PEX5, PSMA2, RAP1B, RAPGEF2, RUVBL1, SCP2, SHMT1, SLC9A5, SPICE1, STRAP, TMEM106B, TTLL1, UNC119, UPK1B, WASL

Column: 12864_2025_11364_MOESM1_ESM.xlsx-Table_S3-Unnamed_58
Genes (27): ACTG1, ARPC3, ASB1, ASNS, ATP9B, BCAR3, CAPZB, CDCA2, CIMAP3, CRTC2, FGD3, FOXP1, FYN, GH1, HAUS1, MAX, MCM2, MYL12A, ODAD3, OGFOD1, PDGFA, PSMD11, RAB3A, SEC61A2, SLC26A3, SPICE1, VRK3

Column: 12864_2025_11364_MOESM1_ESM.xlsx-Table_S3-Unnamed_59
Genes (26): ADCYAP1, ARPC1A, ATP6V0A2, ATP6V0D1, BIRC5, CAPZB, CFL1, CSRP3, DAG1, DNMT1, ETV1, GPR68, HDAC8, ITGB1BP1, MDM4, OGFOD1, PAX6, PIK3AP1, PRKACA, PSMB8, RASGRF2, SFN, SLCO1B3, SNX5, TGM3, WNT2

Column: 12864_2025_11364_MOESM1_ESM.xlsx-Table_S3-Unnamed_60
Genes (27): ADCY1, ALYREF, ARPC3, ARPC5L, BIRC2, CAPN3, CDC27, CDKN2B, CFL1, F2, ITGB1BP1, MEF2C, MYL12A, NR5A1, NTF3, ORC2, PICK1, PPP3CA, PSMB9, RHOT1, RIPOR2, SLC6A2, SNRPE, TLR9, UBE2S, VIL1, VWF

Column: 12864_2025_11364_MOESM1_ESM.xlsx-Table_S3-Unnamed_61
Genes (24): APP, ARFIP2, ARPC5L, ATG5, ATP8B1, BTLA, CAND1, CEP76, EMP2, F2, FGF2, ITGB1BP1, MAPK11, MIS18A, ODAD3, OGFOD1, PCID2, PEX5, PICK1, PTTG1, RBM22, SGO2, SPDL1, TTLL1

Column: 12864_2025_11364_MOESM1_ESM.xlsx-Table_S3-Unnamed_62
Genes (23): ATP8A2, BRAF, CDCA2, CEP70, DDX39B, DPYSL2, GAN, IGF1R, IL5, ITGB1BP1, JAKMIP1, LMO4, LSM14A, POMGNT2, PPP3CA, PRKACA, PRKCSH, PSMD9, PTGIS, RHOF, SLC15A1, TRIP12, UBE2L3

Column: 12864_2025_11364_MOESM1_ESM.xlsx-Table_S3-Unnamed_63
Genes (26): ABT1, ANAPC11, ANXA1, ARHGAP10, ARPC5L, ATP2C1, CATSPERD, CIB1, EHD1, ENPP2, KCTD19, MIS18A, NAPB, NDUFS4, NR5A1, NSRP1, NUP133, RHOF, RPA1, STX7, TBC1D7, TCAP, TPPP3, UPK1A, VAV1, ZBTB18

Column: 12864_2025_11364_MOESM1_ESM.xlsx-Table_S3-Unnamed_64
Genes (25): ACAN, ARF4, ATP6V1D, CCNA2, CD81, CLTA, CYBA, DHFR, FBLN5, GNGT1, HGS, ICAM3, KANSL2, KCNB2, KCTD19, MAPT, MT3, PAX6, PPP2R5E, RAC1, SLC8A1, SNCA, TBCD, TTLL1, UBE2S

Column: 12864_2025_11364_MOESM1_ESM.xlsx-Table_S3-Unnamed_65
Genes (24): ADCYAP1, APP, CAV1, COPZ1, COX19, DPPA3, DPYSL2, DYRK1A, HEY1, IGF1R, LCMT1, LSM14A, MYB, NAP1L1, NUCB1, PEX5, PKD2, PSMA4, SLC30A5, SNX1, TYK2, USP37, VPS33B, WASL

Column: 12864_2025_11364_MOESM1_ESM.xlsx-Table_S3-Unnamed_66
Genes (24): ADCYAP1, AP3S2, BABAM2, CCND2, CDC42EP2, CDC50A, COX19, EHD1, EIF2B3, ERCC8, GATA3, GHRH, HEPACAM, HPCAL4, KCTD19, NTF3, NUP62, PSMB10, PSMG2, RDX, SLC44A1, SQSTM1, UGDH, VIL1

Column: 12864_2025_11364_MOESM1_ESM.xlsx-Table_S3-Unnamed_67
Genes (25): AKT1S1, ARCN1, ARPC1A, ATL1, ATP2C1, FBLN5, GH1, HJURP, KANSL2, LCMT1, MAD1L1, MSH2, MT3, NAP1L4, NTF3, PDZK1, PRKCG, PSMD9, RAB11A, RHCG, RITA1, S100A10, SHMT1, TBCA, VPS33B

Column: 12864_2025_11364_MOESM1_ESM.xlsx-Table_S3-Unnamed_68
Genes (25): ADCYAP1, ARPIN, CENPT, COX15, COX19, DNMT1, FRZB, GPR68, HEPACAM, IFT20, IL5, KIT, MTM1, PIK3CB, PRKACA, PSMA2, SEC61A2, SLC38A4, SLU7, SNAP25, SSNA1, STX7, TBC1D7, VCAN, VIL1

Column: 12864_2025_11364_MOESM1_ESM.xlsx-Table_S3-Unnamed_69
Genes (24): CAPN3, CAPZB, CAT, CSNK2A2, CTSB, CUL1, F10, GAPVD1, GH1, KIT, LUC7L3, MCM2, MEFV, NTF3, PAK1, PDXP, PHLPP1, RPS24, SAR1A, SLC2A3, STRAP, TBCA, TLR9, ZNHIT1

Column: 12864_2025_11364_MOESM1_ESM.xlsx-Table_S3-Unnamed_70
Genes (24): ATP6V0A2, CAPN3, CDC25A, CDK5R1, COG4, DSTN, DUSP6, EMP2, F7, FBXO8, FOXO1, FOXP1, HEXIM1, IL13, IL3, IL5, ITGB1BP1, PRKCSH, PSMB8, SLC3A2, SNAP25, TLR10, TMEM138, VIL1

Column: 12864_2025_11364_MOESM1_ESM.xlsx-Table_S3-Unnamed_71
Genes (24): CITED2, DSTN, F2, FAIM2, GPR68, HEXIM2, HTR3A, IL5, KCTD5, KDM8, NDUFS4, NUP107, PDE1A, PRKCG, PROZ, PSMB9, RAC1, RBPJ, S100A10, SCO2, SRC, SYTL2, TBCA, TSPAN15

Column: 12864_2025_11364_MOESM1_ESM.xlsx-Table_S3-Unnamed_72
Genes (24): AP3B1, APOA1, ATL1, CDK5R1, CIB1, DNM2, DRC1, DSC3, FGD4, IL5, KDM8, KIF2B, LIF, MIS18A, MSR1, MT3, PAK1, PDPK1, SGO2, SLC1A3, SLC6A6, STX7, TLR9, TUBB2B

Column: 12864_2025_11364_MOESM1_ESM.xlsx-Table_S3-Unnamed_73
Genes (23): AIMP2, CD81, CEP70, CHAF1A, CLTC, EYA2, FKBP4, GNAT1, IGF1R, ITPR2, KCTD18, KIF2B, LIF, LUC7L3, MYL12A, NSL1, PDCL, PIGW, PLCZ1, PSMG2, RASGRP1, SLC2A6, SNAP25

Column: 12864_2025_11364_MOESM1_ESM.xlsx-Table_S3-Unnamed_74
Genes (22): BIRC5, CLGN, CYBA, DCTN6, DTNBP1, GATA3, LLGL1, MT3, OFD1, OSR2, PICK1, RILPL2, RPA1, SLCO4A1, SNAP25, SPICE1, STRAP, TARBP2, TCAP, TRAF6, UPK1A, USP15

Column: 12864_2025_11364_MOESM1_ESM.xlsx-Table_S3-Unnamed_75
Genes (23): BUB1B, CABP5, CCND2, CDC50A, CDK5R1, ITGB1BP1, KCTD5, LONP1, MAPT, MESD, MSH2, PLAC8, PPP2R5E, PRKCB, PSMD11, RAB11A, RAB3A, RAB3C, RAC1, SLC13A3, SNAP25, UBE2S, WDR74

Column: 12864_2025_11364_MOESM1_ESM.xlsx-Table_S3-Unnamed_76
Genes (23): ADCYAP1R1, APOA1, ATL1, ATP2C1, BIRC5, CEP120, CFAP20, DAG1, DYRK1A, EIF2S1, KCTD5, LCMT1, LIG1, MCIDAS, MT3, MX2, NASP, NFE2, PAK1, PICK1, SEC23A, SLC17A5, STIM1

Column: 12864_2025_11364_MOESM1_ESM.xlsx-Table_S3-Unnamed_77
Genes (22): ADRA2B, ATL1, CCND2, CCNG1, CEP72, CRKL, F2RL1, IL5, KIT, MYL12A, PDCL, PPP1R16B, PSMG2, RDX, SLC2A9, SNAP25, SNCA, SRPX2, TBCD, VAPA, WDR5, ZNHIT1

Column: 12864_2025_11364_MOESM1_ESM.xlsx-Table_S3-Unnamed_78
Genes (22): ARFIP2, ARPC1A, DBNL, FABP7, GAP43, GNG5, HAUS1, HDAC8, IL7, INCENP, MAD1L1, PAK1, PLCB1, PSMD9, SLC10A3, SLC39A12, STRAP, STX7, TLR6, USP15, VWF, WASL

Column: 12864_2025_11364_MOESM1_ESM.xlsx-Table_S3-Unnamed_79
Genes (21): ADRA2B, ARFIP2, ARPIN, ATP6V1E1, BRIX1, CENPT, CLTA, CUL5, FKBP4, GAPVD1, LMO4, ODAD3, PAX6, PDCL, PSMD11, RAC1, RHNO1, RNF169, TIMM10B, TUBGCP5, VIM

Column: 12864_2025_11364_MOESM1_ESM.xlsx-Table_S3-Unnamed_80
Genes (22): AP3D1, APOA1, ATG5, AVPR2, BIRC5, CAT, CDC50A, CEP43, CITED2, CSNK2B, CUL1, FIS1, GADD45A, KPNA5, NDUFAF4, PRDM6, RBPJ, SDC2, SRPX2, STRAP, TLR10, ZFYVE27

Column: 12864_2025_11364_MOESM1_ESM.xlsx-Table_S3-Unnamed_81
Genes (21): AK1, ARPC1A, BCL2, CDC14A, CDC25A, CFL1, EIF3G, FKBP4, GAP43, HMGN4, LNPEP, LOXL2, MIA3, MT3, NUP210, PPP1R16B, PSMD11, SNRPF, SYTL2, UBE2N, WASL

Column: 12864_2025_11364_MOESM1_ESM.xlsx-Table_S3-Unnamed_82
Genes (21): AKAP5, BIRC5, CAND1, CAPN3, CAV1, CDK5R1, CEP43, LLGL1, LMO4, LOXL2, MAPK1, MARF1, MTM1, NUP107, RAB15, RANBP2, SLC26A4, SNAP25, TRAF6, VDAC2, VWF

Column: 12864_2025_11364_MOESM1_ESM.xlsx-Table_S3-Unnamed_83
Genes (19): ANKRD54, ARFIP2, CAMK2N1, CDC42EP2, CLTC, DCN, GEMIN8, GH1, KIF2B, LIN7A, NAPB, NDUFS4, PRIM1, RAB3A, S100A10, SLC12A2, SNX3, SPICE1, WDR5

Column: 12864_2025_11364_MOESM1_ESM.xlsx-Table_S3-Unnamed_84
Genes (20): BIRC5, CAPZB, CD79B, CDC42EP2, CLGN, DBNL, DRC1, EIF3E, ENTR1, IPO13, KCNB2, KIF23, NSL1, OPRM1, RAC1, SLC1A7, SRPX2, TFAM, TLR10, VWF

Column: 12864_2025_11364_MOESM1_ESM.xlsx-Table_S3-Unnamed_85
Genes (20): ARFIP2, ATP6V0A2, ATP6V1D, CDC27, CDKN2A, CSE1L, GAP43, GPM6A, HDAC8, KCTD18, OFD1, PAK1, PPP1R1B, RAB3C, RAP1B, SCIN, SYTL2, TCAP, UBA6, ZBTB18

Column: 12864_2025_11364_MOESM1_ESM.xlsx-Table_S3-Unnamed_86
Genes (20): AAK1, APOA1, BUB1B, CAV1, CDK5R1, CDKN2B, CRPPA, EIF3M, FIS1, LMO4, PAX6, PRLR, PTTG1, RAC1, SEC23A, SLC4A4, SNX3, SPICE1, UBE2S, VIM

Column: 12864_2025_11364_MOESM1_ESM.xlsx-Table_S3-Unnamed_87
Genes (20): APP, AQP4, CAPZB, CAV1, CDC42EP2, CEP41, CEP63, GNB1, LIG1, MYO1D, NAP1L1, NAPB, NDUFAF7, NR2F2, PRDM6, SFN, SNX1, TLR9, UBE2S, VAPA

Column: 12864_2025_11364_MOESM1_ESM.xlsx-Table_S3-Unnamed_88
Genes (19): ATP1A2, CEP41, CLTC, DNAAF11, EZH1, H2BC26, KCNB2, LIF, LMO4, MEF2C, ORAI1, PICK1, PSMD12, RDX, RER1, SFRP5, SHMT1, THAP5, TLR6

Column: 12864_2025_11364_MOESM1_ESM.xlsx-Table_S3-Unnamed_89
Genes (18): ANO4, AP2A1, BIRC5, CCND3, DPP6, F2, GADD45A, HAUS1, ING4, KIF2B, MEF2C, NAPB, RAB11A, RAP1B, SLC32A1, SLU7, SYCP2, TBCD

Column: 12864_2025_11364_MOESM1_ESM.xlsx-Table_S3-Unnamed_90
Genes (19): ANAPC7, CAV1, CEP72, CHUK, GRB7, KRT25, LAX1, LOXL2, LUM, MPP7, NAP1L4, RAB3C, RPS17, S100A10, SLC22A4, SLU7, TIMM10B, TUBGCP3, WASL

Column: 12864_2025_11364_MOESM1_ESM.xlsx-Table_S3-Unnamed_91
Genes (19): CAPZB, CDC42EP2, COX15, EED, GABRG2, INCENP, KCNB2, MIS18A, MPP7, PAK1, RIPK1, SEC23A, SNRPD1, STIM1, WARS1, WASL, YWHAG, ZFYVE27, ZNHIT1

Column: 12864_2025_11364_MOESM1_ESM.xlsx-Table_S3-Unnamed_92
Genes (19): ATP6V0A2, CCNA2, IL21, KRT25, LCP2, LIF, MCMBP, MIA3, ODAD3, PSME1, SAR1A, SHMT1, SLC13A1, SNX27, TBC1D20, TDRD3, TUBGCP5, UPK1B, VAPA

Column: 12864_2025_11364_MOESM1_ESM.xlsx-Table_S3-Unnamed_93
Genes (18): CAV1, CEP41, CEP43, COG4, FIS1, FYN, GATA3, GPM6A, IGF1R, MAP2K4, PPP1R7, PRKACA, PSME2, RAB15, SLC30A6, SLU7, TSPAN5, XBP1

Column: 12864_2025_11364_MOESM1_ESM.xlsx-Table_S3-Unnamed_94
Genes (19): APOA1, ARPC1A, CCND2, CDC14A, CDC42EP2, CEP41, DUSP18, FYN, H1-1, IGF1R, LIN7B, MAPT, MPP7, MYBL2, NAPB, SCO2, SLC25A10, TLR6, UBE2A

Column: 12864_2025_11364_MOESM1_ESM.xlsx-Table_S3-Unnamed_95
Genes (19): CAPZB, CASP4, CDC20, CSF3, DBNL, ELP4, HPGD, IL5, LCMT1, LGR4, MEF2C, NUP133, OPRM1, PDE2A, PRIMPOL, RANBP2, SHMT1, SNRPE, ZFYVE27

Column: 12864_2025_11364_MOESM1_ESM.xlsx-Table_S3-Unnamed_96
Genes (19): ATP6V0A2, BUB1, CAND1, CD81, CSE1L, DDX1, EXOC3L1, F2, KDELR2, MAPT, PAX6, PDXP, RAB11A, SLC40A1, SLU7, SNX5, SYNE1, TUBA3E, USO1

Column: 12864_2025_11364_MOESM1_ESM.xlsx-Table_S3-Unnamed_97
Genes (19): CAPZB, CDKN2B, CIB1, EED, GPM6A, MIA3, MIS18A, NOD1, NR5A1, PRIM1, PSMC2, RAC1, S100A10, SERP1, SLC26A7, SNX3, SUV39H1, TIMM21, TUBB2B

Column: 12864_2025_11364_MOESM1_ESM.xlsx-Table_S3-Unnamed_98
Genes (19): ADCY8, ATG5, ATP6V0A2, CAV1, CDC25A, CENPK, CEP41, CHAF1A, DBNL, DDX39B, IGF1R, KIF23, LGR4, PSMG2, RAB15, RAB6B, SCN1B, TAF1B, TRIM37

Column: 12864_2025_11364_MOESM1_ESM.xlsx-Table_S3-Unnamed_99
Genes (18): BCL2, CDKN2A, CLGN, DCTN6, DCXR, DYNC1I2, F2, KIF2B, MEF2C, MT2A, MYDGF, NR2F2, PAX6, RER1, RILPL1, SERP1, SLC12A4, UPK1A

Column: 12864_2025_11364_MOESM1_ESM.xlsx-Table_S3-Unnamed_100
Genes (19): ANAPC2, AP2A2, CDKN2B, DDX39B, DPP6, F2, KRT25, LONP1, MAPT, MSH2, NAPB, PRKACA, RAB3A, RBM22, RNF220, SEC61A1, SLC9A2, TCAP, TRIB2

Column: 12864_2025_11364_MOESM1_ESM.xlsx-Table_S3-Unnamed_101
Genes (16): ADCY1, ARPIN, CIB1, COMMD1, IMMP2L, LCMT1, MCMBP, MIS18A, NASP, OPRM1, PRKACA, RAC1, SEC24D, SLU7, SSNA1, TEX12

Column: 12864_2025_11364_MOESM1_ESM.xlsx-Table_S3-Unnamed_102
Genes (17): APOA1, CD3E, CEP63, CIB1, CSE1L, EXOSC9, GABRG3, IFT20, IST1, KCNJ2, L3MBTL2, MPP7, PRKACA, RDH10, SEC13, SFN, USP18

Column: 12864_2025_11364_MOESM1_ESM.xlsx-Table_S3-Unnamed_103
Genes (15): AZI2, CDT1, DNMT1, HGS, IGF1R, NAP1L1, PSMD12, PSMG2, RAP1B, RAPGEF2, SFRP5, SLC15A3, SNCA, TLR5, UPK1B

Column: 12864_2025_11364_MOESM1_ESM.xlsx-Table_S3-Unnamed_104
Genes (16): ATP5F1B, CAPN3, CCND3, CEP41, COPZ1, HAUS1, ISG15, PCNT, PKD2, PSMD9, RDX, SAR1A, SLC2A13, SLC39A12, SNX3, UPK1A

Column: 12864_2025_11364_MOESM1_ESM.xlsx-Table_S3-Unnamed_105
Genes (16): AP3S2, ARPIN, CAV1, CEP43, EMP2, FYN, HAUS1, MAPT, NDUFAF4, POLE, PRKAR1A, PSMC1, RAPGEF2, SFN, SLC22A3, TUBGCP3

Column: 12864_2025_11364_MOESM1_ESM.xlsx-Table_S3-Unnamed_106
Genes (17): ARCN1, ARPIN, ATP6V1E2, BABAM2, BCAR3, CASP4, DDRGK1, GADD45A, LCMT1, NAP1L4, OIP5, PAX6, PSMC6, RER1, TLR10, TRIP12, VDAC2

Column: 12864_2025_11364_MOESM1_ESM.xlsx-Table_S3-Unnamed_107
Genes (15): CFL1, CLU, COX15, DPP6, HOPX, IFT20, IL1R2, LCMT1, MCM6, PRKACA, RAB19, SLC29A3, SLC2A1, SNX5, YWHAG

Column: 12864_2025_11364_MOESM1_ESM.xlsx-Table_S3-Unnamed_108
Genes (16): CAPN3, CAT, CCNE1, CEP120, IRF6, KRR1, MDM2, NR5A1, PCID2, PDXP, PSMB10, RIPK2, SAR1A, SLC5A5, SLU7, USO1

Column: 12864_2025_11364_MOESM1_ESM.xlsx-Table_S3-Unnamed_109
Genes (16): CAPN3, CIB1, COG4, EIF3G, EMP2, FOXP1, GABRR2, IGFBP3, LGR4, MCIDAS, MNAT1, MRC1, PSME1, PSMG2, SEC61A1, UPK1B

Column: 12864_2025_11364_MOESM1_ESM.xlsx-Table_S3-Unnamed_110
Genes (16): CAPN3, CCNG1, CDC45, CDCA2, EMP2, GLTP, IL18, MEF2C, PSMD11, PSMD9, PSME2, PSMG2, SCAMP4, SCO2, SLC16A8, UFL1

Column: 12864_2025_11364_MOESM1_ESM.xlsx-Table_S3-Unnamed_111
Genes (16): CEP120, CHCHD4, CLTC, DBNL, EMP2, F2, HOPX, HYAL2, ITGB3BP, NUP35, PAX6, PSMD9, RAPGEF2, REC8, SERP1, SPICE1

Column: 12864_2025_11364_MOESM1_ESM.xlsx-Table_S3-Unnamed_112
Genes (15): ACTG1, ARPIN, CDKN2B, CLSTN3, DCTN6, FYN, MYBL2, RBM22, RPS6KA5, SKP2, SLCO2B1, SS18L1, TRIM21, TSPAN15, USO1

Column: 12864_2025_11364_MOESM1_ESM.xlsx-Table_S3-Unnamed_113
Genes (15): AP3B1, ARPIN, CASP4, CCNH, CD86, CDC20, DAG1, FOXP1, GNG2, IFT20, NR2F2, NUP85, PRKACA, TMEM106B, TUBB2B

Column: 12864_2025_11364_MOESM1_ESM.xlsx-Table_S3-Unnamed_114
Genes (14): ATG3, BTRC, BUB1, CAT, CCND3, CHAF1A, CIB1, MCM8, MCOLN1, NDUFS4, PIGW, RILPL2, SNX5, UCHL1

Column: 12864_2025_11364_MOESM1_ESM.xlsx-Table_S3-Unnamed_115
Genes (14): DNMT1, DRC1, EIF3G, FOXP1, GADD45G, GNG11, HGS, KPNA3, MYL12A, NR5A1, NUSAP1, PSMC2, RILPL2, TARBP2

Column: 12864_2025_11364_MOESM1_ESM.xlsx-Table_S3-Unnamed_116
Genes (14): CAPN3, CENPK, CHAF1A, CITED2, COPZ1, DCXR, DNM2, EIF3G, GNGT1, HDAC8, KCTD18, LGR4, NXT2, SLC51B

Column: 12864_2025_11364_MOESM1_ESM.xlsx-Table_S3-Unnamed_117
Genes (14): ACTG1, AEBP2, AP3S2, ATP2A1, CARD11, CREBL2, DYNC1I2, EMP2, LONP1, MAPT, NASP, SPICE1, UBE2S, VPS51

Column: 12864_2025_11364_MOESM1_ESM.xlsx-Table_S3-Unnamed_118
Genes (14): ACTG1, AMBN, ANAPC2, ARCN1, CAPN3, CHORDC1, CLSTN3, MESD, NASP, NUP54, PICK1, PKD2, SEC23A, SERP1

Column: 12864_2025_11364_MOESM1_ESM.xlsx-Table_S3-Unnamed_119
Genes (14): ATG3, EMP2, ETV1, FOXP1, GOLT1B, IFT20, IP6K2, KCNJ2, NABP1, PSEN2, RBM22, RHOT1, SLC35D2, SSNA1

Column: 12864_2025_11364_MOESM1_ESM.xlsx-Table_S3-Unnamed_120
Genes (14): CAPN3, KIF26A, MAPK7, NDUFS4, OSR1, PRKACA, SEC13, SLC12A7, SNCA, TBCD, TGFB2, TLR2, TRIP12, UBE2S

Column: 12864_2025_11364_MOESM1_ESM.xlsx-Table_S3-Unnamed_121
Genes (14): ATG3, CCNDBP1, CDT1, CIB1, DAG1, DRC1, EMP2, GLRA2, HOPX, IKBKG, ING4, PICK1, SLC39A12, TLR6

Column: 12864_2025_11364_MOESM1_ESM.xlsx-Table_S3-Unnamed_122
Genes (14): ANAPC5, APP, ATG3, BRIX1, HGS, INHA, KCTD18, MCM6, MYL12A, PCNT, SCAMP4, SLC12A6, SS18L1, WASL

Column: 12864_2025_11364_MOESM1_ESM.xlsx-Table_S3-Unnamed_123
Genes (13): APP, ATP6V0B, CEP120, COPZ1, CSF3, DMRT1, ENTR1, NDUFAF4, NTF3, POLE, RCL1, SPTBN2, TBCD

Column: 12864_2025_11364_MOESM1_ESM.xlsx-Table_S3-Unnamed_124
Genes (14): AP3S2, ATP6V1D, C3, GNGT1, GRB7, MRC2, MSR1, NDUFS4, ODAD3, PSMC6, SNRPF, SPICE1, THAP1, TSPAN15

Column: 12864_2025_11364_MOESM1_ESM.xlsx-Table_S3-Unnamed_125
Genes (14): ACTG1, AP3B1, ARCN1, AVP, DRC1, IKBKB, MCM6, MYL12A, PKNOX1, SLC13A5, TBC1D7, UHRF1, VDAC2, WASL

Column: 12864_2025_11364_MOESM1_ESM.xlsx-Table_S3-Unnamed_126
Genes (14): ATG3, ATP6V1D, C1GALT1, CCNE1, HDAC8, IFT20, JAK3, KCTD18, KIZ, ODAD3, PIGW, SLC1A3, SLC2A1, TGFBR1

Column: 12864_2025_11364_MOESM1_ESM.xlsx-Table_S3-Unnamed_127
Genes (14): CAPN3, FIS1, GEMIN8, GNGT1, LTF, MCM8, MNAT1, NTF3, PLCG1, RILPL2, SLC47A1, SPICE1, TBC1D7, UBE2S

Column: 12864_2025_11364_MOESM1_ESM.xlsx-Table_S3-Unnamed_128
Genes (13): ABCA12, ATP6V1D, BCL2, CDC45, EMP2, HDAC8, NSMCE2, NXT2, ODAD3, PICK1, RABEP2, YWHAB, ZNHIT1

Column: 12864_2025_11364_MOESM1_ESM.xlsx-Table_S3-Unnamed_129
Genes (13): APP, ARPC1A, CEP120, CLTA, EDN1, FIS1, ITGB3BP, RASGRP2, SLC44A2, STK10, TBC1D7, UBE2S, VPS51

Column: 12864_2025_11364_MOESM1_ESM.xlsx-Table_S3-Unnamed_130
Genes (12): AP3D1, ARPC1A, ATP6V1D, CHI3L1, GLRA3, KIFAP3, LIF, MESD, PICK1, SKP2, TBCD, TSPAN15

Column: 12864_2025_11364_MOESM1_ESM.xlsx-Table_S3-Unnamed_131
Genes (12): AP3B1, FIS1, GATA3, GOLT1B, GRB7, NUP85, RAB11A, SNRPE, TBCD, TIMM22, TRIM21, TRIM32

Column: 12864_2025_11364_MOESM1_ESM.xlsx-Table_S3-Unnamed_132
Genes (12): ADCYAP1, ING4, KIT, MCM8, MTM1, PRKCA, RAP1B, RBPJ, SLC43A1, SPX, TMEM106B, WASL

Column: 12864_2025_11364_MOESM1_ESM.xlsx-Table_S3-Unnamed_133
Genes (12): CAND1, CCNH, GNG3, GRB7, HSBP1, NCAM1, ODAD3, PIGW, PSMA7, SUV39H1, TLR2, WASL

Column: 12864_2025_11364_MOESM1_ESM.xlsx-Table_S3-Unnamed_134
Genes (12): AKAP5, DAG1, GADD45G, KIT, NUP210, RB1, RILPL2, S100A10, SLC1A3, SLC39A3, TBC1D7, WASL

Column: 12864_2025_11364_MOESM1_ESM.xlsx-Table_S3-Unnamed_135
Genes (12): ATG3, ATP4A, ATP6V1D, CDC27, CHORDC1, LIN7A, ODAD3, PAK1, PSMA3, SNX1, TFAM, TRAPPC2

Column: 12864_2025_11364_MOESM1_ESM.xlsx-Table_S3-Unnamed_136
Genes (11): ENTR1, ENY2, ERCC3, FIS1, IPO13, LIF, PIAS1, PLCB1, SLC4A8, TMEM138, ZW10

Column: 12864_2025_11364_MOESM1_ESM.xlsx-Table_S3-Unnamed_137
Genes (12): ARPC1A, ATP6V1D, CCNH, DDX39B, FBXO8, GATA3, GNB1, KIF22, MSR1, PSMB7, SCYL1, ZNHIT1

Column: 12864_2025_11364_MOESM1_ESM.xlsx-Table_S3-Unnamed_138
Genes (12): ABCA2, ARPC1A, CLGN, FIS1, HORMAD2, MEF2C, MTM1, MYL12A, RPS21, S100A10, TERT, VPS51

Column: 12864_2025_11364_MOESM1_ESM.xlsx-Table_S3-Unnamed_139
Genes (12): CHUK, CSNK2A1, GNG13, HDAC8, HPGD, LIF, LIN54, MESD, PAK1, RBPJ, SNRPE, TCAP

Column: 12864_2025_11364_MOESM1_ESM.xlsx-Table_S3-Unnamed_140
Genes (12): CDC25A, GATA3, GNGT1, H2BC15, NUP107, RAC1, SNX1, SUV39H1, TGFB2, TGM2, TLR2, UBE2L3

Column: 12864_2025_11364_MOESM1_ESM.xlsx-Table_S3-Unnamed_141
Genes (12): ABCG2, APOA1, CXXC1, DAG1, FYN, INHA, KIT, LIF, MTM1, NFE2, RABEP2, TYMS

Column: 12864_2025_11364_MOESM1_ESM.xlsx-Table_S3-Unnamed_142
Genes (12): AKAP9, ASPM, CAND1, CASP4, CLTA, EZH1, GATA3, KIT, MYL12A, NAP1L1, NUP188, SNRPE

Column: 12864_2025_11364_MOESM1_ESM.xlsx-Table_S3-Unnamed_143
Genes (11): AP3D1, FHL2, HDAC8, ITGB1, KIF2B, MTM1, RDX, S100A10, SEC61B, SLCO2A1, SUV39H1

Column: 12864_2025_11364_MOESM1_ESM.xlsx-Table_S3-Unnamed_144
Genes (11): APOA1, APP, CDC123, ENY2, HAUS1, MRPL44, PAK1, S100A10, TIMM22, TIRAP, TLR4

Column: 12864_2025_11364_MOESM1_ESM.xlsx-Table_S3-Unnamed_145
Genes (11): ADCYAP1, CAND1, CCDC124, CLTA, NAP1L4, PAK1, PDCD11, RAB11A, SLC14A2, TMEM138, UBE2H

Column: 12864_2025_11364_MOESM1_ESM.xlsx-Table_S3-Unnamed_146
Genes (11): ADRA2B, AP3D1, COX15, DCTN5, ENY2, NCAPH2, S100A10, SLC7A5, SPAST, TMEM138, WASL

Column: 12864_2025_11364_MOESM1_ESM.xlsx-Table_S3-Unnamed_147
Genes (11): AKAP5, DDX39B, EDN1, FOXO1, GNG4, GOSR1, MAP3K14, PAK1, POLE4, RHOT1, SAR1A

Column: 12864_2025_11364_MOESM1_ESM.xlsx-Table_S3-Unnamed_148
Genes (11): ANAPC13, CLGN, COG4, CRTAM, CSNK2B, CXXC1, LIN7A, RITA1, S100A10, SLC44A5, UBE2N

Column: 12864_2025_11364_MOESM1_ESM.xlsx-Table_S3-Unnamed_149
Genes (10): CD28, COL4A1, EZH1, IPO13, MAP2K7, MCMBP, PAK1, RANBP2, SCO2, TCAP

Column: 12864_2025_11364_MOESM1_ESM.xlsx-Table_S3-Unnamed_150
Genes (11): AAK1, ATP6V1D, BRCA1, DCTN4, KIF2B, MCIDAS, RAC1, SLC39A10, TCAP, TMEM138, WASL

Column: 12864_2025_11364_MOESM1_ESM.xlsx-Table_S3-Unnamed_151
Genes (11): AKAP5, APOA1, BRINP1, F2RL1, FIS1, LUM, RAC1, SLC7A11, SNX27, TICAM2, TRAF6

Column: 12864_2025_11364_MOESM1_ESM.xlsx-Table_S3-Unnamed_152
Genes (11): APOA1, ICAM1, LIN7A, MCM7, MMS19, NAP1L1, POLE4, RBPJ, SLC6A15, TCAP, TRAF6

Column: 12864_2025_11364_MOESM1_ESM.xlsx-Table_S3-Unnamed_153
Genes (10): CETN1, DBNL, DDX39B, GABRB1, ICAM4, IPO13, RDX, SNX1, TSPAN5, XBP1

Column: 12864_2025_11364_MOESM1_ESM.xlsx-Table_S3-Unnamed_154
Genes (10): ARL2, ATP10B, ATP6V1D, HAUS1, LIF, LIN7B, RAC1, UBE2F, UBE2N, USO1

Column: 12864_2025_11364_MOESM1_ESM.xlsx-Table_S3-Unnamed_155
Genes (11): APOA1, ATG5, CLGN, FIS1, FKBP4, GATA3, GLRB, NAP1L4, NPM1, PGAP2, PRKACA

Column: 12864_2025_11364_MOESM1_ESM.xlsx-Table_S3-Unnamed_156
Genes (10): COX15, MMP2, MPV17L2, MTM1, PDE2A, RAP1GAP2, RBPJ, SLC22A6, TCAP, TUBB2B

Column: 12864_2025_11364_MOESM1_ESM.xlsx-Table_S3-Unnamed_157
Genes (10): CHAF1A, ELOB, KDELR2, RAB3A, RAC1, RILPL1, SAR1A, SLC22A8, SNX1, TLR4

Column: 12864_2025_11364_MOESM1_ESM.xlsx-Table_S3-Unnamed_158
Genes (10): APOA1, AQP8, COG4, LIF, LLGL1, RAB11A, RAC1, SAR1A, TARBP2, TICAM1

Column: 12864_2025_11364_MOESM1_ESM.xlsx-Table_S3-Unnamed_159
Genes (10): APOC3, CP, GADD45A, GATA3, HNRNPA1, RAB3A, SCO2, SFRP1, TMED1, UBE3A

Column: 12864_2025_11364_MOESM1_ESM.xlsx-Table_S3-Unnamed_160
Genes (10): ATP8A2, CFL1, DCXR, ENY2, MCIDAS, MTM1, NAP1L1, OSBPL1A, RAB5A, SFRP5

Column: 12864_2025_11364_MOESM1_ESM.xlsx-Table_S3-Unnamed_161
Genes (10): BSCL2, CFL1, COL17A1, F2RL1, GNB3, PSMD9, RAB6B, RDX, TADA1, UCP2

Column: 12864_2025_11364_MOESM1_ESM.xlsx-Table_S3-Unnamed_162
Genes (10): ATP7A, CALM1, FOXL2, GOSR1, HAUS1, LONP1, MMS19, PCID2, RAB21, UCP3

Column: 12864_2025_11364_MOESM1_ESM.xlsx-Table_S3-Unnamed_163
Genes (10): APOA1, CEP43, DBNL, DCTN6, MCIDAS, NAP1L4, NASP, NUP42, S100A10, TLR4

Column: 12864_2025_11364_MOESM1_ESM.xlsx-Table_S3-Unnamed_164
Genes (10): COX15, DBNL, GNG7, KCNJ2, MAP2K3, MCIDAS, PAK1, POP4, RAB11A, RILPL1

Column: 12864_2025_11364_MOESM1_ESM.xlsx-Table_S3-Unnamed_165
Genes (10): AAK1, ATP6V1G2, KIT, MRPS16, NACA, NUP133, PAX6, SAR1A, SNCA, USO1

Column: 12864_2025_11364_MOESM1_ESM.xlsx-Table_S3-Unnamed_166
Genes (10): ATG5, ATP2B2, BLMH, COG4, EED, IL18, RAB3A, SLC39A12, SNX27, SYN1

Column: 12864_2025_11364_MOESM1_ESM.xlsx-Table_S3-Unnamed_167
Genes (10): ABCD1, ATG5, BRIX1, BYSL, CDCA2, CFL1, DDX39B, FBXW8, IMMP2L, REEP6

Column: 12864_2025_11364_MOESM1_ESM.xlsx-Table_S3-Unnamed_168
Genes (10): CFL2, ENY2, NR2F2, PAX6, PELI1, POMC, PRKAR1A, SCO2, SFN, TUBB2B

Column: 12864_2025_11364_MOESM1_ESM.xlsx-Table_S3-Unnamed_169
Genes (10): BAD, CHAF1A, GOSR1, NDUFAF4, SFRP5, SLC15A4, TADA1, TRAF6, USO1, VDR

Column: 12864_2025_11364_MOESM1_ESM.xlsx-Table_S3-Unnamed_170
Genes (8): BTBD9, BYSL, PRKAR1A, PTK2B, SAR1A, SLC2A1, TARBP2, TSPAN5

Column: 12864_2025_11364_MOESM1_ESM.xlsx-Table_S3-Unnamed_171
Genes (8): COG4, CSK, LIN7B, MFAP4, PSMA4, S100A10, SFRP1, SLC47A2

Column: 12864_2025_11364_MOESM1_ESM.xlsx-Table_S3-Unnamed_172
Genes (8): CLDN3, DCXR, LAX1, PAK1, PGAP2, PSMB10, SLCO1A2, SNRPF

Column: 12864_2025_11364_MOESM1_ESM.xlsx-Table_S3-Unnamed_173
Genes (8): ABCA10, CEP43, COL17A1, IL2RA, PDE2A, PROK2, SNX27, VDAC2

Column: 12864_2025_11364_MOESM1_ESM.xlsx-Table_S3-Unnamed_174
Genes (8): DDX39B, ECSIT, KDELR2, LONP1, RANBP2, SLC12A5, SLC2A1, TEC

Column: 12864_2025_11364_MOESM1_ESM.xlsx-Table_S3-Unnamed_175
Genes (8): CD8B, F2RL1, GEMIN8, NASP, POMC, RAC1, SFRP1, SLC24A4

Column: 12864_2025_11364_MOESM1_ESM.xlsx-Table_S3-Unnamed_176
Genes (7): KCNJ2, LMAN2L, PSMA2, RSRC1, SLC38A1, TMED1, ZRANB1

Column: 12864_2025_11364_MOESM1_ESM.xlsx-Table_S3-Unnamed_177
Genes (7): ABCC3, EPB42, PAX6, RAB5A, SNCA, TRAF6, TRIP12

Column: 12864_2025_11364_MOESM1_ESM.xlsx-Table_S3-Unnamed_178
Genes (6): CRYGS, RAB19, RAB6B, SLC39A12, TSPAN5, UBE3C

Column: 12864_2025_11364_MOESM1_ESM.xlsx-Table_S3-Unnamed_179
Genes (6): BRIX1, LIN7B, RAB21, RNF144B, TBCCD1, USO1

Column: 12864_2025_11364_MOESM1_ESM.xlsx-Table_S3-Unnamed_180
Genes (6): APOA1, CD40, CFL2, PDE2A, PKD2, SEC61A1

Column: 12864_2025_11364_MOESM1_ESM.xlsx-Table_S3-Unnamed_181
Genes (6): APOA4, ATF2, CFL2, IL18, KDELR2, NDUFAF4

Column: 12864_2025_11364_MOESM1_ESM.xlsx-Table_S3-Unnamed_182
Genes (5): APOC3, ATG5, CTSB, PRKAR1A, RAC1

Column: 12864_2025_11364_MOESM1_ESM.xlsx-Table_S3-Unnamed_183
Genes (6): CHCHD4, MFAP4, PELI3, RAB6B, RILPL1, TMEM100

Column: 12864_2025_11364_MOESM1_ESM.xlsx-Table_S3-Unnamed_184
Genes (6): APOA1, MAPK7, NACA, PSMB8, RSL1D1, SNRPF

Column: 12864_2025_11364_MOESM1_ESM.xlsx-Table_S3-Unnamed_185
Genes (6): COMMD1, PSMB9, RAB3A, RILPL1, TCF21, VDAC2

Column: 12864_2025_11364_MOESM1_ESM.xlsx-Table_S3-Unnamed_186
Genes (6): COPE, IMMP2L, ITPR1, NEFL, SLC2A1, TAP1

Column: 12864_2025_11364_MOESM1_ESM.xlsx-Table_S3-Unnamed_187
Genes (6): CSK, GEMIN8, GJB6, LLGL1, SFN, UBR1

Column: 12864_2025_11364_MOESM1_ESM.xlsx-Table_S3-Unnamed_188
Genes (6): CLU, MAPK11, RAB3A, SFRP5, TIMM50, ZNF135

Column: 12864_2025_11364_MOESM1_ESM.xlsx-Table_S3-Unnamed_189
Genes (6): CD3G, DNAAF11, IMMP2L, NEFL, SAR1A, ZBTB16

Column: 12864_2025_11364_MOESM1_ESM.xlsx-Table_S3-Unnamed_190
Genes (6): ACTA2, COG4, SELENOS, SFN, TFB2M, TLR2

Column: 12864_2025_11364_MOESM1_ESM.xlsx-Table_S3-Unnamed_191
Genes (6): CNGA3, DEFB112, EIF3E, MAGOHB, NASP, SFRP5

Column: 12864_2025_11364_MOESM1_ESM.xlsx-Table_S3-Unnamed_192
Genes (6): C1D, HYAL1, LAX1, LMF1, SAR1A, UBE2S

Column: 12864_2025_11364_MOESM1_ESM.xlsx-Table_S3-Unnamed_193
Genes (6): AP2B1, CEP43, COG4, HYAL2, NUP85, UBE2J1

Column: 12864_2025_11364_MOESM1_ESM.xlsx-Table_S3-Unnamed_194
Genes (6): LAX1, NUP35, PKD2, RANBP2, SCIN, TIE1

Column: 12864_2025_11364_MOESM1_ESM.xlsx-Table_S3-Unnamed_195
Genes (6): APP, AQP1, CEP43, F2RL1, GHRH, RPL7A

Column: 12864_2025_11364_MOESM1_ESM.xlsx-Table_S3-Unnamed_196
Genes (6): LMAN2L, PDZK1, RANBP2, S100B, SURF6, VAV1

Column: 12864_2025_11364_MOESM1_ESM.xlsx-Table_S3-Unnamed_197
Genes (6): DRD2, EIF3M, F2RL1, P2RX7, SSNA1, TSPO

Column: 12864_2025_11364_MOESM1_ESM.xlsx-Table_S3-Unnamed_198
Genes (5): KRT19, NDUFAF7, PAX6, SEC13, SH2B1

Column: 12864_2025_11364_MOESM1_ESM.xlsx-Table_S3-Unnamed_199
Genes (5): CLTA, DNAAF11, GNAS, MAPK7, RAB19

Column: 12864_2025_11364_MOESM1_ESM.xlsx-Table_S3-Unnamed_200
Genes (5): ACTA2, PRKCA, RNF135, SLC15A4, USO1

Column: 12864_2025_11364_MOESM1_ESM.xlsx-Table_S3-Unnamed_205
Genes (5): COPE, GHR, NR4A2, RPS17, RSL1D1

Column: 12864_2025_11364_MOESM1_ESM.xlsx-Table_S3-Unnamed_206
Genes (5): CASP1, CGA, COCH, COMMD1, PRKCA

Column: 12864_2025_11364_MOESM1_ESM.xlsx-Table_S3-Unnamed_207
Genes (5): COPE, CPLX3, OAT, PSEN2, SQSTM1
